Paper: PMC5812227
Source: Rummagene, which extracts columns of genes from supplementary tables. Genes are given as human symbols even where the study used another organism, and not in the table's order.

Column: 12872_2018_Article_766.nxml--Gene_Symbol
Caption: 1011 down-regulated genes. The top 10 up- and down-regulated DEGs are listed in Table **2**  Top 10 up- and down-regulated DEGsPDGFANR2F6CSNK2A2KLF15TRPC1SYNCZBTB16FAM210BFOXO1ZNF462
Genes (10): HBB, IL2RB, ADGRE3, CPVL, PTGS2, GBP5, MGAM, NELL2, HBA2, CCR7

Column: 12872_2018_Article_766.nxml--Gene_Symbol_1
Caption: 1011 down-regulated genes. The top 10 up- and down-regulated DEGs are listed in Table **2**  Top 10 up- and down-regulated DEGsPDGFANR2F6CSNK2A2KLF15TRPC1SYNCZBTB16FAM210BFOXO1ZNF462
Genes (10): FOXO1, TRPC1, PDGFA, SYNC, CSNK2A2, ZNF462, MIMS2, ZBTB16, NR2F6, KLF15
